Paper: PMC4160399
Source: Rummagene, which extracts columns of genes from supplementary tables. Genes are given as human symbols even where the study used another organism, and not in the table's order.

Column: v1.xml-Table_2-Enzyme
Genes (8): ADAMTS5 MMP12 MMP13 MMP14 MMP2 MMP3 MMP8 MMP9
